Paper: PMC13594159
Gene lists read by software from the paper's tables and supplementary files (Rummagene). Names were converted to human gene symbols, whatever the organism studied; row order is not kept.

Column: 41698_2026_1556_MOESM2_ESM.xlsx-SData4-Supplementary_Data_4_The_Gene_Set_Used_in_BALL6
Genes (475): AASS ABCB4 ABCC4 ABHD17C ACVR2A ADA ADAM28 ADAMTSL4 ADARB1 ADM ADM2 ADPRH ADPRHL1 AEBP1 AFAP1L2 AGAP1 AGPAT4 AHR AK1 AK4 AKAP12 ALDH3B1 ALOX5 ALS2CL ANKRD26 ANXA5 APBB2 ARAP3 ARHGAP24 ARHGAP32 ARHGEF40 ARL4A ARVCF ASAP3 ASL ATP8B4 ATP9A AZU1 B3GNT5 B4GALT6 BAALC BANK1 BASP1 BCAS4 BCL11B BCL6B BCL7A BEND4 BIN2 BLK BLNK BMPR1B BRSK1 CA6 CABLES1 CAMK4 CARD9 CARHSP1 CASS4 CBX1 CCDC136 CCDC50 CCDC81 CCND2 CCNJL CD19 CD22 CD248 CD33 CD34 CD3E CD3G CD7 CD72 CD9 CD96 CDC42BPB CDYL2 CEBPA CHAF1B CHI3L2 CHST15 CHST2 CLCF1 CLECL1 CNN3 CNR2 COL23A1 COL24A1 COL27A1 COL5A1 COL9A3 CPAMD8 CPNE8 CPPED1 CR2 CREB5 CRIM1 CRY1 CSF3R CTDSPL CTNNA1 CTSC DAB2IP DAPK1 DCBLD1 DCBLD2 DDIT4 DDIT4L DDR1 DEPTOR DHX32 DIP2C DLC1 DOCK5 DPF3 DPP4 DPYSL2 DRAXIN EBF1 ECM1 EEPD1 EFNA1 EFNB2 EFR3B EGFL7 ELK3 ELOVL7 EMID1 EMP1 ENTPD7 EPOR ERBB2 EREG ERG ESAM ETV5 EVPL F2R FADS3 FAH FAM124B FAM171A1 FBLN2 FES FGFR1 FHIT FHL3 FKBP9 FLT1 FLT4 FMNL2 FOXO1 FUCA2 FUT7 FZD6 GAB1 GABBR1 GADD45B GAL3ST4 GALNT3 GATA2 GATA3 GBP5 GIMAP6 GJC1 GLDC GNA11 GNAZ GOLGA8N GOLIM4 GPC2 GPR155 GPRIN1 GPRIN3 GRAP2 GRIK5 GTF2IRD1 HAL HAMP HDAC7 HGF HGSNAT HLA-DOA HLCS HMGN1 HSPG2 ID3 IFI44L IFNLR1 IL12RB2 IL15 IL1B IL2RA INPP5A INSR IPCEF1 IRAK3 IRS1 ITGA2B ITGA6 ITGA9 ITGAE ITPRIPL2 KANK1 KATNAL1 KCNK12 KCNK5 KCNN4 KCNQ5 KCTD12 KCTD3 KHDRBS3 KIAA1671 KIF16B KIF26A KIF26B KIT KLF11 KLF9 KLRF2 LAMA3 LAMA5 LAMB2 LAPTM4B LCK LCP2 LDLRAD4 LEF1 LGR6 LHFPL2 LIG4 LMO1 LMTK3 LOXL2 LRIG1 LRP2BP LRP6 LRRC4 LTK LYN MAN1A1 MAP7 MAPK12 MAPKAPK3 MARVELD1 MED12L MEF2A MEF2C MERTK MICALL2 MME MMP11 MMP14 MMP17 MMRN1 MPO MPP7 MS4A1 MS4A6A MS4A7 MSI2 MSRB3 MTA3 MTSS1 MYC MYEF2 MYL6B MYLK MYO10 MYO1B MYO7B MYOM2 MZB1 NAV1 NEIL1 NEK3 NEO1 NETO2 NID2 NLRP2 NR1H3 NR3C2 NR4A1 NR4A2 NRIP1 NRIP3 NRP1 NRXN2 NT5E NUDT16 NUTM1 OPN3 OSM P2RY14 PAG1 PARD3 PARVB PAWR PAXBP1 PCDHGC3 PDE6B PDGFA PDGFRB PFKFB2 PGPEP1 PHGDH PIK3CB PLBD2 PLTP PLVAP PMEPA1 PNKD PON2 POU2AF1 PPM1H PPM1L PPP1R16B PRCP PRDM8 PRKCZ PROM1 PSD3 PSEN2 PTGDR PTGS1 PTK2 PTP4A3 PTPN18 PTPN7 PTPRK PTPRM PTPRO PXDN QSOX1 RAB11FIP5 RAB15 RAB27B RAG1 RALGPS2 RAPGEF3 RASAL2 RASD1 RASGRP4 RBFOX2 RBM47 RCBTB2 RECK RFX2 RGL1 RGMB RGS9 RHOBTB1 RHOBTB3 RHOH RHPN1 RIMS3 RIN3 RNF157 RUNX2 SAMSN1 SCD SCN3A SCN4A SCN8A SDK2 SEMA3F SEMA6A SEMA6C SERINC2 SH2D4B SH3BP2 SH3BP5 SH3RF3 SHANK1 SHANK3 SIMC1 SIPA1L2 SLAIN1 SLAMF1 SLC16A14 SLC23A1 SLC27A2 SLC2A5 SLC30A4 SLC37A3 SLC41A1 SLC44A3 SLC45A3 SLC4A4 SLFN11 SMAD1 SNTB1 SNX11 SNX33 SOCS2 SON SORBS3 SPATA20 SPATS2L SPIB SPRED1 SPRED2 SPSB1 ST3GAL6 STAB1 STAP1 STEAP3 STON2 STXBP5 STYK1 SUCLG2 SULF2 SUOX SYNDIG1 SYNPO TBC1D10A TBC1D16 TBC1D30 TBC1D31 TBC1D9 TBXAS1 TCF7 TERT TES TFEC TFPI THBS1 TIAM2 TIE1 TLR6 TMED6 TMEM50B TMEM63C TNFRSF13C TOR4A TOX2 TPST1 TRAF3IP2 TRAT1 TRIM2 TSNARE1 TSPAN9 TTC16 TTC28 TTC3 TTYH2 TXNRD3 UMODL1 UNC79 VANGL1 VASH2 VIPR1 VLDLR VPS37C VSIG10 WBP1 WDR86 WFS1 WNT9A YES1 YPEL1 ZAP70 ZBTB46 ZC3H12C ZC3H12D ZDHHC21 ZEB1 ZFYVE9 ZNF516 ZNF608 ZNF667 ZNF827 ZSCAN9 ZYG11A

Column: 41698_2026_1556_MOESM2_ESM.xlsx-SData4-Unnamed_1
Genes (474): AASS ABCB4 ABCC4 ABHD17C ACVR2A ADA ADAM28 ADAMTSL4 ADARB1 ADM ADM2 ADPRH ADPRHL1 AEBP1 AFAP1L2 AGAP1 AGPAT4 AHR AK1 AK4 AKAP12 ALDH3B1 ALOX5 ALS2CL ANKRD26 ANXA5 APBB2 ARAP3 ARHGAP24 ARHGAP32 ARHGEF40 ARL4A ARVCF ASAP3 ASL ATP8B4 ATP9A AZU1 B3GNT5 B4GALT6 BAALC BANK1 BASP1 BCAS4 BCL11B BCL6B BCL7A BEND4 BIN2 BLK BLNK BMPR1B BRSK1 CA6 CABLES1 CAMK4 CARD9 CARHSP1 CASS4 CBX1 CCDC136 CCDC50 CCDC81 CCND2 CCNJL CD19 CD22 CD248 CD33 CD34 CD3E CD3G CD7 CD72 CD9 CD96 CDC42BPB CDYL2 CEBPA CHAF1B CHI3L2 CHST15 CHST2 CLCF1 CNN3 CNR2 COL23A1 COL24A1 COL27A1 COL5A1 COL9A3 CPAMD8 CPNE8 CPPED1 CR2 CREB5 CRIM1 CRY1 CSF3R CTDSPL CTNNA1 CTSC DAB2IP DAPK1 DCBLD1 DCBLD2 DDIT4 DDIT4L DDR1 DEPTOR DHX32 DIP2C DLC1 DOCK5 DPF3 DPP4 DPYSL2 DRAXIN EBF1 ECM1 EEPD1 EFNA1 EFNB2 EFR3B EGFL7 ELK3 ELOVL7 EMID1 EMP1 ENTPD7 EPOR ERBB2 EREG ERG ESAM ETV5 EVPL F2R FADS3 FAH FAM124B FAM171A1 FBLN2 FES FGFR1 FHIT FHL3 FKBP9 FLT1 FLT4 FMNL2 FOXO1 FUCA2 FUT7 FZD6 GAB1 GABBR1 GADD45B GAL3ST4 GALNT3 GATA2 GATA3 GBP5 GIMAP6 GJC1 GLDC GNA11 GNAZ GOLGA8N GOLIM4 GPC2 GPR155 GPRIN1 GPRIN3 GRAP2 GRIK5 GTF2IRD1 HAL HAMP HDAC7 HGF HGSNAT HLA-DOA HLCS HMGN1 HSPG2 ID3 IFI44L IFNLR1 IL12RB2 IL15 IL1B IL2RA INPP5A INSR IPCEF1 IRAK3 IRS1 ITGA2B ITGA6 ITGA9 ITGAE ITPRIPL2 KANK1 KATNAL1 KCNK12 KCNK5 KCNN4 KCNQ5 KCTD12 KCTD3 KHDRBS3 KIAA1671 KIF16B KIF26A KIF26B KIT KLF11 KLF9 KLRF2 LAMA3 LAMA5 LAMB2 LAPTM4B LCK LCP2 LDLRAD4 LEF1 LGR6 LHFPL2 LIG4 LMO1 LMTK3 LOXL2 LRIG1 LRP2BP LRP6 LRRC4 LTK LYN MAN1A1 MAP7 MAPK12 MAPKAPK3 MARVELD1 MED12L MEF2A MEF2C MERTK MICALL2 MME MMP11 MMP14 MMP17 MMRN1 MPO MPP7 MS4A1 MS4A6A MS4A7 MSI2 MSRB3 MTA3 MTSS1 MYC MYEF2 MYL6B MYLK MYO10 MYO1B MYO7B MYOM2 MZB1 NAV1 NEIL1 NEK3 NEO1 NETO2 NID2 NLRP2 NR1H3 NR3C2 NR4A1 NR4A2 NRIP1 NRIP3 NRP1 NRXN2 NT5E NUDT16 NUTM1 OPN3 OSM P2RY14 PAG1 PARD3 PARVB PAWR PAXBP1 PCDHGC3 PDE6B PDGFA PDGFRB PFKFB2 PGPEP1 PHGDH PIK3CB PLBD2 PLTP PLVAP PMEPA1 PNKD PON2 POU2AF1 PPM1H PPM1L PPP1R16B PRCP PRDM8 PRKCZ PROM1 PSD3 PSEN2 PTGDR PTGS1 PTK2 PTP4A3 PTPN18 PTPN7 PTPRK PTPRM PTPRO PXDN QSOX1 RAB11FIP5 RAB15 RAB27B RAG1 RALGPS2 RAPGEF3 RASAL2 RASD1 RASGRP4 RBFOX2 RBM47 RCBTB2 RECK RFX2 RGL1 RGMB RGS9 RHOBTB1 RHOBTB3 RHOH RHPN1 RIMS3 RIN3 RNF157 RUNX2 SAMSN1 SCD SCN3A SCN4A SCN8A SDK2 SEMA3F SEMA6A SEMA6C SERINC2 SH2D4B SH3BP2 SH3BP5 SH3RF3 SHANK1 SHANK3 SIMC1 SIPA1L2 SLAIN1 SLAMF1 SLC16A14 SLC23A1 SLC27A2 SLC2A5 SLC30A4 SLC37A3 SLC41A1 SLC44A3 SLC45A3 SLC4A4 SLFN11 SMAD1 SNTB1 SNX11 SNX33 SOCS2 SON SORBS3 SPATA20 SPATS2L SPIB SPRED1 SPRED2 SPSB1 ST3GAL6 STAB1 STAP1 STEAP3 STON2 STXBP5 STYK1 SUCLG2 SULF2 SUOX SYNDIG1 SYNPO TBC1D10A TBC1D16 TBC1D30 TBC1D31 TBC1D9 TBXAS1 TCF7 TERT TES TFEC TFPI THBS1 TIAM2 TIE1 TLR6 TMED6 TMEM50B TMEM63C TNFRSF13C TOR4A TOX2 TPST1 TRAF3IP2 TRAT1 TRIM2 TSNARE1 TSPAN9 TTC16 TTC28 TTC3 TTYH2 TXNRD3 UMODL1 UNC79 VANGL1 VASH2 VIPR1 VLDLR VPS37C VSIG10 WBP1 WDR86 WFS1 WNT9A YES1 YPEL1 ZAP70 ZBTB46 ZC3H12C ZC3H12D ZDHHC21 ZEB1 ZFYVE9 ZNF516 ZNF608 ZNF667 ZNF827 ZSCAN9 ZYG11A
